Paper: PMC11861913
Gene lists read by software from the paper's tables and supplementary files (Rummagene). Names were converted to human gene symbols, whatever the organism studied; row order is not kept.

Column: 41598_2025_91524_MOESM2_ESM.xlsx-Table_S2-Table_S2_qPCR_primers_used_for_validation_of_the_expression_of_URGsig_genes
Genes (6): MBTPS1, DNAJB11, SOD1, VCP, DNAJC10, ANXA11

Column: 41598_2025_91524_MOESM2_ESM.xlsx-Table_S3-Table_S3_The_list_of_URGs_obtained_from_the_GeneCards_website
Genes (192): PTPN1, PDIA2, PON1, SETX, PPARGC1A, PON3, SCAF4, SIRT3, NIPA1, CFAP410, CEBPB, BCL2, BCL2L11, CANX, UBQLN1, COL4A3, CREBRF, PARP16, SEL1L, CREB3, GLE1, ERN1, AGR2, ARFGAP1, DAO, HLA-B, PFN1, CREB3L2, MAPK8, RNF139, TAF15, FUS, DDRGK1, PDIA6, OPTN, MBTPS1, INS, DERL3, XBP1, TP53, ACADVL, C9orf72, PIGBOS1, MFN2, DCTN1, MYC, NFYA, HSF1, MYDGF, DNAJB9, HSP90AA1, ERP27, YIF1A, MTOR, VCP, DAB2IP, TMEM33, TM7SF3, EIF2A, EIF2AK4, PSEN1, TATDN2, CHAC1, RPAP2, BBC3, GSK3A, CRELD2, NEK1, SIRT1, IL6, SERP1, RNF186, EIF2S3, NFYB, ERMP1, SOD1, ANG, DNAJC10, CREB3L4, RTCB, HSPA5, ALS2, TBK1, CXCL8, ATF6, EIF2AK3, ABCB10, PIK3R1, CFTR, SERPINI1, EIF2S2, GBA1, CHRNA3, DNAJB1, AKT1, LAMP3, HSPA8, WFS1, PMAIP1, DNAJB11, ANXA11, PPP1R15A, MBTPS2, HTT, VAPB, EIF2AK2, SIL1, ATF6B, HERPUD1, GFPT1, UFL1, SERPINH1, DERL2, HIF1A, UNC13A, CREB3L1, ERP44, TRAP1, ATF4, EPHA4, BFAR, NFYC, KDELR3, SRPRB, CCNF, EIF2S1, PDIA3, HNRNPA1, APP, NFE2L2, ESR1, ASNS, FICD, DNAJC3, UBQLN4, BAX, UBQLN2, TLN1, TNFRSF10B, WARS1, HSPA4, LRP12, PON2, HYOU1, CREBZF, MATR3, DERL1, EDEM1, SQSTM1, ERN2, SPTLC1, HSP90B1, CREB3L3, PDIA4, ERBB4, TREM2, CHCHD10, ATF3, FIG4, JUN, QRICH1, CCL2, TMX3, P4HB, IL1B, MAPT, TRIB3, NEFH, PDIA5, ERO1A, PRPH, CHMP2B, LMNA, HERPUD2, SNCA, SYVN1, MPZ, GLT8D1, DDIT3, PREB, SEC31A, EXOSC8, ATXN2, MAP1LC3B, TMBIM6, ELANE, CALR, ERO1B, TARDBP, PRORP, TXNIP, SERPINA1

Column: 41598_2025_91524_MOESM2_ESM.xlsx-Table_S4-Table_S4_The_list_of_URGs_identified_using_univariate_Cox_regression
Genes (22): DNAJB11, PFN1, VCP, SOD1, CEBPB, NFYA, PTPN1, MBTPS1, GFPT1, CALR, DDRGK1, ELANE, TLN1, CANX, DNAJC10, ANXA11, SEC31A, BCL2L11, CHCHD10, PREB, CREB3, TRAP1
